Paper: PMC8583910
Gene lists read by software from the paper's tables and supplementary files (Rummagene). Names were converted to human gene symbols, whatever the organism studied; row order is not kept.

Column: ijms-22-11758.nxml--Antibody
Caption: [13,14]. Not all markers are available for rats, which is reflected in the panel (**Table 1**)  Antibodies used for ISCT characterization, including fluorochromes, clones, and manufacturerCD11b/cCD29CD31CD45CD73Goat-anti-mouse IgGCD90
Genes (5): PECAM1 ITGB1 NT5E THY1 PTPRC
